Paper: PMC10806268 (part 149 of 167)
Source: Rummagene, which extracts columns of genes from supplementary tables. Genes are given as human symbols even where the study used another organism, and not in the table's order.

Column: mmc5.xlsx-h_all_v2022_1_Hs_symbols-Unnamed_965
Genes (153): ABCC1, ACBD5, ACTA2, ACTN2, ACTN3, AGPAT4, AIP, ALKBH1, ARID5B, ARRDC1, ARRDC4, ATP2A3, BAG3, BARD1, BCL2, BCL7B, BNIP3L, BRCC3, BSPRY, CAMSAP3, CAPRIN2, CASP3, CD247, CDON, CHMP3, CISD2, CNOT12, CRIPTO, CRLF3, CTIF, CYBC1, DPF1, ERBIN, FERMT1, GAB2, GOLGA7, GPRC5D, H4C11, HNRNPK, IFT122, IL7, INPP5K, INSIG2, IQGAP1, JPH3, KCTD16, KDM4D, KLF3, KRT75, LATS1, LAX1, LGR4, LUC7L2, MAGEE1, MAP3K20, MCU, MEOX1, MFHAS1, MYEF2, NDUFA9, NGFR, NKX2-2, NOL6, NR1H2, NR2F2, NTN1, NTSR1, NUP62, OAS3, OR11H12, OR3A3, OSMR, PAK2, PCDHGA6, PEG3, PF4, PGAP1, PHEX, PIK3C3, PLA2G1B, PLAGL2, POU4F3, PPP1CC, PPP3CA, PRKAB1, PRKAG2, PRNP, PSMA1, PTH, PTPRH, RAD23B, RASGRF1, RB1CC1, RBBP4, RIPPLY3, RNF5, ROCK2, ROPN1L, RPS6KB1, S100B, SCN10A, SCN5A, SCYL2, SEMA3B, SEMA5B, SEPTIN5, SERPING1, SHANK3, SHMT1, SIRT7, SLC12A3, SLC23A1, SLC25A46, SLC38A4, SLC6A5, SMARCC1, SMO, SNAP25, SPHK2, SPOCK3, SPSB3, SPTBN1, SRSF5, SRSF6, SRY, ST8SIA2, SUMO2, TAS1R2, TBX2, TCEA2, TERT, TIE1, TIMP1, TPST1, TRAF2, TRMT10C, TSC1, UCP3, UEVLD, USP4, USP6NL, VAV2, VCAM1, VMA22, VPS37B, WASF1, XRCC3, ZFP36, ZFP36L1, ZFYVE28, ZNF280D, ZNF519, ZP3

Column: mmc5.xlsx-h_all_v2022_1_Hs_symbols-Unnamed_966
Genes (156): ACTL6B, ACVR2A, ADPRS, ALS2, AMBRA1, ANO1, ASB11, ATP1B1, BAG2, BCAN, BCKDHA, BDH2, CACNG7, CALCA, CAPZA2, CC2D1A, CCP110, CD1D, CD34, CDADC1, CEACAM1, CELF4, CERS4, CHMP7, CNBP, CRIPTO3, DDX56, DGKI, ELMOD1, ELOC, EXOSC9, FBXW7, FGF19, FOXP3, GGH, GPR143, GPR179, GPR37L1, GRAMD2B, HP1BP3, HSD17B12, HVCN1, IFIT1B, IFNK, IL27RA, IL7R, IQGAP1, KIAA0753, KRI1, LAPTM5, LRSAM1, MAPK8IP1, MAPKAPK5, MBD4, MCTP1, MEOX2, MIER1, MMP28, NDUFA10, NKX2-1, NKX3-1, NR1H2, NR4A3, NTF3, OAS2, OTUD6B, PAK3, PAN2, PCDHGA5, PDGFB, PEF1, PFDN5, PFKFB2, PFKM, PIP, PKIB, PLA2G10, PLA2G2A, PLAUR, PLEKHG5, PLXNA4, PPP2R3C, PPP3CB, PRKAB2, PRKG1, PTHLH, PTPN3, PTPRJ, PTPRS, RANGAP1, RASIP1, RBBP7, REPS2, RET, RNF20, RNF6, RRAS, S100G, SARAF, SCX, SDF4, SERPINB9, SHMT2, SIX4, SLC12A4, SLC35A2, SLC45A3, SLC66A1, SLITRK6, SMAD2, SMARCD1, SMPD2, SNCA, SNX25, SNX9, SOCS6, SORCS2, SORD, SOX14, SPTBN2, SRSF6, SRSF7, SSRP1, SUPT3H, SUPT4H1, TBC1D23, TF, TFAP2A, TFDP1, TIFA, TIMP1, TIMP2, TMEM67, TMSB4X, TOLLIP, TOMM70, TRAF5, TRIM33, TRIM41, TRMU, TSC2, TSC22D1, TTYH1, USF1, USP14, VCP, VDR, WASL, WDPCP, WEE2, WNT4, XRCC5, YEATS4, ZBTB7A, ZFP36L2, ZNF93

Column: mmc5.xlsx-h_all_v2022_1_Hs_symbols-Unnamed_967
Genes (152): A4GNT, ACSBG2, ACTC1, ADAMTS1, ADGRV1, AP4M1, AP5S1, APRT, ARRDC3, ASCC1, ATP4A, ATP6V1A, ATP6V1G1, BARD1, BAX, BCOR, BPNT2, BRDT, BUB1, C1QBP, CCDC88A, CCDC91, CD4, CDC14B, CDH26, CHD7, CHPT1, CHRDL1, CHUK, CINP, CNOT9, CXCL8, DGAT2, ELOB, ENPP1, EXOSC10, FARP2, FASTKD5, FRAS1, FZD5, GPR55, H3C4, HES2, HMGA2, HPS6, HRH4, IARS2, IDI2, IER3, IFT140, IL33, ITGB1BP1, KDM5C, KIF23, KREMEN1, KYNU, MED31, MEST, METTL17, MMP20, MNS1, MYO5C, NDNF, NDUFAB1, NECAB2, NEXN, NINJ2, NKX6-1, NR1H4, NRP1, NSD1, NTF4, OAS3, OAT, OR4F21, OXSR1, PCDHGA4, PCM1, PDE4D, PER1, PFKM, PHB1, PIGA, PIGV, PIK3C2A, PKD1, PLA2G5, PLA2G6, PLA2G7, PLCG1, PLEKHB2, PRIM2, PROX1, PTGFRN, PTPN2, PTPN6, PUM3, PXK, RBBP6, RBMX2, REG3A, RIC3, RIOK2, RLIG1, RNASE13, ROCK2, RREB1, S100P, SARS2, SDC4, SDCBP, SLAMF8, SLC13A1, SLC38A2, SLC6A15, SMO, SNAP25, SNCG, SNTA1, SOAT2, SORL1, SPIRE1, SRC, SRSF7, TARBP2, TEX264, TFAP2B, TFDP2, TIMP3, TJP1, TMEM107, TNF, TRAF6, TRPV4, TSHR, UPF3B, UQCRC1, USF2, USP14, USP6, VBP1, VEGFA, VGF, VNN1, WNT3A, YY1, ZIC5, ZNF107, ZNF25, ZNF487, ZNF580, ZSWIM6

Column: mmc5.xlsx-h_all_v2022_1_Hs_symbols-Unnamed_968
Genes (150): ABCB4, ACTG1, ACTL6A, ACVR2A, ADGRV1, ADIPOR1, AIFM1, ANO10, ARL6, ASAP3, BAAT, BAK1, BCKDHB, BLOC1S4, BMP15, BOC, BOK, BRAP, C3AR1, C5AR1, CALR, CASQ1, CASZ1, CCNB2, CD38, CEP290, CEP350, CERK, CLDN18, CLSTN3, CPNE3, CR1, CXCR1, DERL2, DLL4, DPY30, DTNBP1, DYNLT1, EIF2AK4, ELOA, EZR, FEZF2, FSCN1, GPC2, GPR137, GPR37L1, HOXA4, HPSE2, IP6K2, ITM2C, KAT2B, KDM6A, KLF4, LHX9, LIME1, LMO4, LRRC4C, MAGED1, MAPK1, MBIP, MEGF11, MET, METTL3, MYOT, NAGPA, NAPB, NAV3, NDUFB1, NHP2, NKG7, NKX2-1, NLGN3, NME2, NTRK1, OCIAD1, OPA1, OR5B3, PCDHGA3, PCID2, PF4, PHB1, PIK3CA, PJVK, PLAGL2, PLAT, PLCG2, PPP3CA, PPP3CB, PREX1, PRKAB1, PRKAG1, PRKN, PRRX1, PTGIS, PTPRO, PVR, RASSF9, RBM4, RBM8A, RBMXL1, RFT1, RGN, RIPOR1, RMI2, RXFP1, RXRA, S100Z, SDCBP, SEC22B, SERPINE2, SF3B6, SFSWAP, SLC14A1, SLC41A3, SNCA, SNCG, SNTA1, SOCS3, SOX4, SPCS3, SPHK1, SREBF1, SS18, SUFU, SUV39H2, TARS1, TEK, TFE3, TGFA, TIMP4, TLR1, TMEM106B, TMEM53, TNFAIP3, TNIP2, TRIM41, TRIP12, TRPV4, UCHL5, UPF3A, UQCRFS1, USP6, VCP, VEGFA, VEGFB, YTHDF2, ZDHHC11, ZNF205, ZNF529, ZSCAN31

Column: mmc5.xlsx-h_all_v2022_1_Hs_symbols-Unnamed_969
Genes (147): ACP5, ACTG2, ADAMTS1, ADAMTS12, ADGRB2, ADGRG1, AKR1B10, AP5S1, ARRDC4, ATP1B2, ATP5F1A, ATP6V0C, ATP6V1B1, AURKB, BAG6, BAX, BNIP3, BOD1, BUB1B, CASQ2, CCAR2, CD4, CD40, CDK5R1, CHMP3, CNOT2, CUL3, DERL3, DOCK10, DOCK7, DOHH, DPF3, DTNBP1, F11R, FAM161A, FCGR3A, FCHSD1, FUZ, GLRX2, HACD1, HCN2, HES7, IKZF4, IL9, KIRREL2, KITLG, KRTAP26-1, LGMN, LIN7C, LRBA, LRRC8D, MAPK3, MED1, MRPL16, MTMR2, MYADM, N4BP2, NCKIPSD, NDUFB2, NFS1, NOL7, NTRK2, OAZ3, OR9K2, PCDHGA2, PCSK1, PDE8A, PDGFRB, PERP, PFKM, PIGO, PIK3CG, PLAU, PLAUR, PLK1, POMC, PRDM6, PRKAB2, PRKACA, PRKAR1A, PRKCD, RBM3, RBM4, RDX, RHBDD2, RNF125, RNH1, RPH3AL, RSL24D1, RUVBL1, RXRB, SAP130, SBDS, SCUBE1, SERPINB9, SERPING1, SFMBT2, SHTN1, SLC15A1, SLC41A3, SLK, SNTA1, SNTB2, SNX22, SOX10, SOX17, SPDYE8, SPHK2, SPI1, SPINK1, SRD5A3, SRP9, ST6GAL1, STAT1, STOX2, TBC1D2, TCF4, TERT, TFR2, TGFB1, TIFAB, TLE3, TLR2, TMOD1, TNN, TNNI3, TRA2B, TRIP4, UPF1, UQCRH, USP14, USP2, UTY, VEGFC, VGLL1, VIL1, VIM, VPS26A, WFDC1, XKR8, ZBTB7B, ZFAND1, ZFP69B, ZNF207, ZNF77, ZPR1, ZSCAN32

Column: mmc5.xlsx-h_all_v2022_1_Hs_symbols-Unnamed_970
Genes (144): ACTB, ACTL6B, ADGRB3, AGAP5, AIFM1, AKAP4, AKIRIN2, AMBRA1, ANKRD27, ATP6V1B2, BCAR3, BDNF, BMP15, CD14, CD2, CD4, CD40, CD6, CER1, CHFR, CLDN5, CLEC4A, CLSTN2, CLXN, CPLX3, CPNE1, CPNE5, CREB3L3, CTDSP1, CUL1, CXCR2, DDR2, DNAJC28, DSCAML1, DST, ELAC2, EVI5, FZD3, GAL, GSKIP, GTPBP1, HAP1, IKZF5, IMPACT, IRAK4, JPH4, KIF1A, KIF20B, KNDC1, LARGE1, LPCAT1, MAP3K13, METTL13, MGMT, MVB12A, MZB1, NCOA5, NDUFB3, NECTIN2, NLE1, NLRP2, NMBR, NMI, NOTCH1, NR2F1, NSD1, NSFL1C, NUDT12, OMP, OR4Q3, ORC1, PAPSS2, PCBP3, PCDHGA1, PDPK1, PGR, PIK3CB, PIK3R1, PLAUR, PLCG2, PLPP4, PLSCR3, PMAIP1, PPP3CB, PPP3CC, PRDM9, PRKACB, PRKAR1A, PTGS1, PTPN11, RDX, RELA, RELN, RHBDF2, RIPOR2, RNF185, RP9, RPS29, SACK1D, SCUBE2, SDHAF2, SEMA3F, SEPTIN7, SERPINE2, SLC15A2, SLC25A38, SLC39A7, SLITRK6, SOHLH2, SPINK1, SPTAN1, SRI, SRP19, ST3GAL1, ST6GALNAC5, STAT2, STXBP5L, TARM1, TAX1BP1, TCF3, TCIM, TERF1, TET1, TFAP2B, TGFB1, TGFB2, TLR2, TLR3, TMEM38B, TNKS, TNNT2, TP53, TPPP3, TRIAP1, TRPV1, UBXN1, USP10, UTRN, VDR, VPS11, VTN, WARS1, WRN, ZDHHC2

Column: mmc5.xlsx-h_all_v2022_1_Hs_symbols-Unnamed_971
Genes (148): ACSL5, ADGRB3, AKIRIN1, ALMS1, AP1M1, ARHGEF2, ASB2, ATIC, ATP1B3, ATP6V0C, ATP8B4, ATRN, AZU1, BAG2, BAIAP2L1, BCS1L, BFSP2, C3, C3orf52, C5, CACTIN, CAMKMT, CAT, CD1D, CD3D, CD40LG, CD44, CD7, CDH23, CDK16, CDT1, CHMP3, CPEB1, CXXC4, DAZ3, DEFB110, EGLN1, ERRFI1, FEV, FOLR2, GPR55, GTF2H4, GZF1, HGS, HIF3A, IL9R, JAGN1, KRIT1, LHX2, LIN7C, LPCAT2, LRAT, LST1, MACROH2A2, MGP, MLXIPL, NAXD, NPAS1, NR2F2, NTSR1, OPA1, OPN1LW, OR4M1, ORC4, PAPSS1, PARVG, PC, PCDHB15, PDCD5, PDGFA, PHB1, PHLDB2, PIK3CA, PIK3R2, PLEK, PLG, PLXNA3, PML, PNPLA2, POLK, POLR3B, PPBP, PPP1R1B, PPP2CA, PPP4R3A, PRKAR1B, PSMB4, PTGS2, PTPN12, PTPN6, PYCR1, RAB1B, RELA, RENBP, RNF14, RNF4, RPL23, RPS26, S100A1, SCUBE3, SEC61A2, SELENOS, SIRT7, SLC16A1, SOD1, SPAG4, SPAST, SPTBN1, SRC, SRP54, ST3GAL2, STAC, STAT3, STRADA, SYNJ1, SYNJ2BP, TACO1, TBC1D22B, TBC1D24, TBC1D5, TCF7, TCF7L2, TERF2, TESC, TGFB3, TLR3, TLR4, TMEM70, TNF, TNFSF13, TP53, TRIB3, TXK, ULK1, USP8, VAPA, VDAC1, WARS1, WASHC5, WFS1, WNT1, WT1, ZBTB7B, ZFHX2, ZMIZ2, ZNF169, ZNF580, ZNF770

Column: mmc5.xlsx-h_all_v2022_1_Hs_symbols-Unnamed_972
Genes (148): ACTG1, APOBEC3G, ASAH1, ATG12, BCL10, BIRC6, BRCA1, BSN, BTG4, C3, C4A, CBS, CCNL2, CD47, CDK5RAP1, CDK5RAP2, CELSR1, CLSTN2, DAZ2, DCLK1, DIABLO, DIXDC1, DNAH7, DOK3, ELOVL1, ELOVL3, FOSL1, FOXN1, FRMD7, FZD5, GBA2, GMFG, GPR108, IFNA7, IFT52, IKZF4, IL10, IL20RA, KANSL3, KIF27, KLF3, L3MBTL2, LEF1, LEPROT, LRAT, LRR1, LRRC4, MT4, MYOCD, NCOR1, NDUFB4, NEMF, NHEJ1, NLRC4, NLRP2, NOG, NOTCH2, NPAS2, NR4A2, OPRD1, ORC5, PAF1, PALS2, PCBP2, PCDHB14, PCK1, PCSK1, PDGFB, PDSS2, PHF2, PIEZO1, PIGR, PIK3CB, PIN1, PIP4P1, PLGLB2, PLXNA4, POLR2D, POMK, PPP3R1, PRKAR1B, PRKCI, PRMT6, PSMB8, PTK2, PTPRC, RAB11B, RAC1, RBAK, RBM15, RCVRN, REN, RFPL1, RNF138, ROCK1, RPL37A, RPN1, RSAD2, S100A10, SAP30L, SELENOT, SERPINF2, SFN, SFRP1, SIRT6, SLC16A2, SLC25A36, SLC9D1, SLITRK6, SNX6, SOD2, SPAST, SPATC1L, SPPL2A, SPSB4, SPTAN1, SPTBN2, SQSTM1, SRGN, SRP68, STAT4, STC1, SUDS3, SYNJ2BP, TAOK2, TCF7L2, TCOF1, TERT, TFDP2, TGFBI, THG1L, THRA, TLR4, TMEM132A, TNFRSF1A, TRIM47, TTN, TXN, UBAP2L, UBE4A, ULBP3, VDAC2, VPS35, WNT1, WNT2, XBP1, ZDHHC14, ZSCAN2

Column: mmc5.xlsx-h_all_v2022_1_Hs_symbols-Unnamed_973
Genes (146): ACTN3, ACTR5, ACTR6, ADGRB1, ADIPOQ, ADPGK, AGER, AGK, ALKBH1, APPL2, ASCL1, BAIAP3, BRCA1, CACTIN, CAMKK1, CARMIL1, CCAR2, CCND2, CD70, CD8A, CHMP4C, CITED1, CPSF3, CRLF1, DHRS3, EXO1, FAIM, FASTKD5, FEZ2, FOXP3, G3BP2, GCFC2, HIP1R, IKZF5, IL10RB, IL23A, IRAK4, KBTBD6, KDM4D, KNL1, LAPTM4B, LIN7B, LMAN1L, LMOD3, LONP1, LRRC4, MAPK12, MCTP1, MCUB, MIGA2, MTSS1, NDUFB5, NKAP, NLRP12, NME8, NMI, NOTCH4, NPAT, NPS, NTNG2, OPRK1, P2RX1, PBX4, PCDHB13, PDGFB, PIGP, PIGQ, PIH1D1, PIK3CA, PIK3CD, PIM1, PIP4K2A, PLAAT1, PLEKHO1, PLGLB1, PLK1, PPARD, PPIA, PPP2R3C, PPP3R1, PRG2, PRKAR1B, PRKAR2A, PRPH2, PRRX2, PSEN1, PTPRD, QARS1, RAB23, RAB3D, RAC2, RAPGEF2, RBM4B, REST, RHOXF2B, RNF185, RNF4, RPL23, RPL5, RPN2, SCIN, SEMA4G, SEPTIN4, SERPING1, SFRP2, SLC12A8, SLC17A1, SLC25A38, SOD3, SOX18, SPDYE6, SPG7, SPPL2B, SRC, SRMS, SRP72, SRRM4, ST3GAL3, STAT5A, STIM1, SYNDIG1, SYT3, TFAP4, TGFA, TGFBR1, THBS1, THRB, TMEM14B, TP53, TRAF3, TRAPPC2L, TRIO, TUT1, TXNDC12, UBXN11, UGT2A2, USE1, USP7, VDAC3, WNT10B, WNT5A, XDH, YEATS2, YY1, ZMYM4, ZNF613

Column: mmc5.xlsx-h_all_v2022_1_Hs_symbols-Unnamed_974
Genes (148): A4GNT, ACTL6A, ACTR10, ACVRL1, ADAM22, AHI1, ARMCX3, ASCL2, ASS1, ATOH8, BCL10, BCL2L1, BEST1, BPHL, BRAF, BRCA2, C4A, C4B, C5AR1, CAB39, CABLES2, CASR, CD3E, CD74, CD8B, CDC20, CHMP7, CHST9, CKAP5, CKLF, CSTF3, DUSP22, EIF5A2, FBXO31, FBXO44, FEZ1, FXYD2, GJA10, GNAT3, H2BC12, HAMP, HECA, HSPA1B, IL12A, INAVA, KAT2B, KL, KLF10, LIN7B, LPAR2, LSG1, MAP4K2, MARCHF1, MCTP1, METTL14, METTL4, MGAM, MOB1B, MTA1, MTMR6, MTUS1, NDUFB6, NPM1, NR2E1, OPRL1, P2RX3, PAIP2, PARD3, PCDHB12, PCK1, PDE2A, PDGFRA, PDLIM2, PDZD7, PIK3CB, PIK3CG, PIK3R1, PITHD1, PITX3, PKHD1, PLXNA4, POLR2G, PPARG, PPP1R9A, PPP2R1A, PPP6C, PRAMEF33, PRKAR2A, PTPRE, RAB7A, RAP1GDS1, RBM22, RBM38, RET, RIMS2, RNF5, ROCK1, RPL11, RPS27L, RYR1, SELENOK, SEMA5A, SERPINB3, SERPINF2, SETDB2, SFRP4, SLC30A5, SLC34A1, SLC35F6, SLC38A7, SLC44A2, SLC44A4, SLC52A1, SOCS6, SORL1, SPAG6, SPOUT1, SRPRA, SSTR3, STAT5B, STK24, STX1A, SYTL2, TBC1D3, TCF12, TEAD2, TFDP1, TGFB1, TGFBR2, TIA1, TIPE2, TLR5, TMCC3, TP73, TREM2, UPB1, VAC14, VDAC2, VPS25, WLS, WNT3A, WNT6, WT1, XRCC1, ZBTB14, ZCWPW1, ZFP62, ZMYM3

Column: mmc5.xlsx-h_all_v2022_1_Hs_symbols-Unnamed_975
Genes (149): ABCC8, ABI3, ABRAXAS2, APOBEC3G, BAIAP2L2, BCL2L2, C1QBP, C3, C4B, CD3G, CD81, CEACAM1, CLMN, CNOT11, COG3, DHX32, DNER, DOCK10, DOLPP1, DPF1, EPS8L1, FEZF2, GHRL, GZF1, HDAC10, HMCES, HRH4, HSPA1A, IFNK, IFT20, IKBKE, IKBKG, IL12B, IL23A, ING4, INSYN2A, ITGB1BP1, ITPRID2, KDM2B, KIF20B, LARP7, LHX4, LLPH, LRFN4, MAPKAPK2, MFAP5, MLLT3, MMRN2, MRPL14, MSRB1, MST1R, MTMR7, MTSS2, MYORG, MYOZ1, NDE1, NDUFB7, NHERF1, NKX2-1, NKX3-2, NLRP12, NPC1, NRF1, NTN1, OGG1, OPRM1, OR13G1, P2RX4, PAN2, PAPOLG, PARP11, PBRM1, PCDHB11, PCK2, PCSK5, PIGM, PIK3CD, PIK3R1, PIK3R2, PKD2, PKIB, PLA2G12B, PLAA, PLAT, PLEKHM1, PLPP3, PLXNB1, PMAIP1, PPOX, PPT1, PRAMEF19, PRKAR2B, PRKCA, PRKD1, PROX1, PTPRJ, RAC1, RAX2, RGR, RNF185, RP1, RPL12, RTF2, RWDD1, RYR2, SERPINB12, SFRP5, SH3GLB1, SLC18A1, SLC35A5, SLC38A4, SLC47A1, SOX4, SPHK1, SPTBN4, SRC, SRGAP1, SRPK2, SS18, ST14, STAT6, TBC1D3H, TCF15, TGFA, TGFB2, TGFBR3, TMCO6, TRPM3, TRPV1, TSC2, TSPAN6, TSPAN8, TTC5, TWIST1, UIMC1, ULK2, VAC14, VPS16, VTCN1, WASL, WNT4, WNT7A, XBP1, YES1, YWHAB, ZBED3, ZFX, ZMYM6, ZRANB1

Column: mmc5.xlsx-h_all_v2022_1_Hs_symbols-Unnamed_976
Genes (150): ACVR2A, ADIPOQ, AFDN, AKT1S1, ALG9, AMIGO1, APPL2, ARMC5, ATP5IF1, AVP, BMF, BRCA2, BRINP2, BYSL, C5, CBLN3, CCDC88A, CCL11, CD14, CEND1, CFAP69, CHMP5, CMIP, CSNK2B, CTNNBIP1, DGAT2, DNM3, DRGX, ESRP1, FARP2, FATE1, FBXO30, FEZ1, GNB4, GPR137B, GPX2, H2AC12, HACE1, HDAC4, HHATL, HLTF, HPS4, IL12RB1, IL33R, LARGE2, LDLRAD4, LGI1, LRRC8E, LUC7L3, MED15, MFN2, MRPS11, MRPS26, MTMR4, MTRES1, MUC7, NAA10, NDUFB8, NEURL1, NPHS1, NRL, OPA1, OTUD5, P2RX5, PACC1, PCDHB10, PCNA, PDE3A, PDGFRB, PDZK1, PGAP3, PIK3R1, PIN1, PINX1, PKLR, PLAU, PMAIP1, PML, PPT1, PRAMEF20, PRKAR2B, PRKCB, PRKCD, PRKCZ, PRPH, PSMG1, PTPRK, PTPRO, PTTG1, RAB11FIP1, RAD17, RASAL1, RETREG1, RGS2, RGS4, RNF43, RNF6, RPL6, RPS7, RSPH1, RSPO3, RTEL1, RYR3, S1PR2, SEMA3E, SHH, SHKBP1, SIRPG, SIX6, SLC18A2, SLX1B, SNX6, SOCS5, SOX9, SPHK2, SREBF1, SSRP1, STAU1, STC1, SURF1, SUV39H1, TBC1D22B, TGFB3, THAP1, TLR2, TMEM129, TMF1, TMTC4, TNF, TNFSF4, TP53INP1, TRAF6, TRPC7, TRPM4, TSC1, TTC7A, TYRO3, UCK1, VAMP2, VPS72, WIPI1, WNT7B, XRN1, YJU2, YWHAE, YWHAG, ZDHHC9, ZFY, ZNF580, ZPR1

Column: mmc5.xlsx-h_all_v2022_1_Hs_symbols-Unnamed_977
Genes (151): ACSM5, ACTB, ACVR2B, ANO1, AP1AR, ARHGEF10, ARID1A, ATG5, ATP2A2, ATP5F1A, ATP6V1F, B4GALT6, BARD1, BCCIP, C1QA, CA2, CASZ1, CBLL1, CCDC88A, CCL19, CCNA2, CCPG1, CCR2, CD27, CD4, CDHR1, CEBPD, CPEB1, CSDE1, DEPDC5, EGFL7, EPPIN, ERBIN, ETV7, FOXG1, GRAMD1B, GSAP, H2BC12, HAND2, HIGD1B, HLA-C, HPSE2, HYAL3, IDI2, IGSF9, IL13, KMT5B, LNPK, LONRF1, LZTS3, MAGEB17, MBP, MCOLN3, MCU, MFSD2A, MMP2, MRPL1, MRPL37, MRPS24, MVK, NABP2, NAF1, NAV3, NCK2, NDUFB9, NHEJ1, NIPSNAP1, NKX2-4, NME8, NUP98, OR1D2, OR2B3, OSMR, P2RX7, PALS1, PCDHB9, PCID2, PDE3B, PDGFRB, PDK1, PIK3R2, PITX1, PKD2, PKM, PLAUR, PML, POLR3B, POU1F1, PPY, PRKAG1, PRKCA, PRKCE, PSMC3, PTEN, PTPN9, PTPRR, QARS1, RAD51, RGPD8, RNF34, RNF43, RPL15, RPS27A, RUFY1, RXFP1, S100A10, SEMA4C, SETDB1, SLC18A3, SLC9A7, SMARCA4, SOX10, STAR, STBD1, STIM1, STK11, STK4, SYT17, TAPBPL, TBC1D24, TBXT, TCHH, TCIM, TEAD1, TENT5A, TGFBI, TGM2, TLR3, TMEM8B, TMSB4X, TNFSF18, TOP2A, TOX, TPR, TRIM17, TRIM62, TSC1, TSC2, TWSG1, UBE2I, UNC5C, USP44, VAMP2, VRTN, WDR1, WNT11, YWHAE, YWHAH, ZDHHC11, ZFAND6, ZIC1

Column: mmc5.xlsx-h_all_v2022_1_Hs_symbols-Unnamed_978
Genes (150): AASDHPPT, AGAP5, AGBL2, ANAPC2, ANGPT4, ARID1B, ASXL2, ATP8A2, AURKA, AXL, B4GALT5, BPIFB3, BRF2, BRSK1, BTG2, BUB1B, BUB3, CACNA1A, CCL24, CD22, CD8A, CDH24, CDK1, CDK12, CDKL5, CELA2A, CHRD, CLDN5, CLEC6A, CYCS, DGKD, DTL, EBF2, EEA1, EFHD1, EGFL8, ENTPD7, ESYT2, FCHSD2, FERMT1, FMN2, FXYD7, HACD1, IFT57, IL20RA, IRAK4, IST1, ITGB1BP1, ITSN1, KDM3A, KDM4A, KLF13, KLF9, LEF1, LGR6, LRSAM1, MAP4K2, MARCHF1, MFHAS1, MICAL2, MKS1, MMP8, MRPL44, MRPL51, MRPS15, MUC21, MX1, NAV1, NDUFB10, NME5, NOG, NOL3, NPR2, NR4A2, NREP, NUP107, NXT2, OR1F1, OR2J1, OXSM, P2RY1, P4HB, PCDHB8, PDE4B, PGLYRP1, PHF23, PIP, PITX2, PLA2G1B, POR, POU2F1, PPP3CA, PRKAG1, PRKCB, PSMF1, PTGDS, PTPN11, PTPRS, PURA, PXK, RAF1, RELT, RGMA, RGS7, RIN3, RIOK2, RNF6, ROCK2, RPL28, RSF1, RTRAF, SCN1A, SEMA6A, SHC1, SLC19A1, SLC6A15, SMARCB1, SP1, SPSB4, STRN, SULT1E1, TAOK2, TASL, TCHHL1, TENM3, TGFBR1, THBS1, TIMELESS, TLR4, TM4SF20, TMTC4, TNF, TNFRSF11B, TNFRSF4, TOP2B, TREML2, TRPV6, TRRAP, TSC2, TSG101, UBASH3A, UBE2L3, VAMP7, WNT2B, YOD1, YWHAG, ZFHX2, ZGPAT, ZIC2, ZNF335

Column: mmc5.xlsx-h_all_v2022_1_Hs_symbols-Unnamed_979
Genes (152): ACVR1, ADAMTS1, ADAMTS15, ADGRB1, ALG13, ANO10, AP1AR, ARRDC3, ATAD5, AXIN2, AXL, BAX, BCL9, BIN2, C5, CACNA1B, CCDC186, CD28, CD9, CDC14A, CDH22, CDKL5, CEACAM1, CLDN1, COG6, CPEB4, CRIPTO, CST7, CUL4B, CUL7, CX3CL1, DAZ4, DDRGK1, DEFB121, DMAP1, FASTKD4, FSD1, GAB2, GPR55, HAP1, HERC2, HMGA2, IL13RA2, IP6K2, ITGA8, KLC4, LEF1, LOXL4, MAP3K20, MFHAS1, MKS1, MMP9, MRPL30, MRPS11, MTARC2, MVB12A, MX2, MZB1, N4BP1, NDUFC1, NLE1, NOL6, NPR3, NPS, NR2E1, NUMB, OR2C1, OR2J3, P2RX1, P2RY4, PA2G4, PCDHB7, PDK2, PEX14, PHAF1, PHIP, PITHD1, PITX3, PKD2, PLA2G2A, PLAT, PLCG1, POLR3E, PPHLN1, PRDM9, PRKAA1, PRKCB, PRKCG, PRR5L, PTGIS, PTPRD, PURB, PUS7, RAB8B, RAD9A, RALB, RGPD6, RGS12, RNFT1, ROCK1, RPLP0, RPS6KA5, RTRAF, SAXO6, SCN1B, SCN3B, SECISBP2, SEMA4C, SEPTIN7, SH3GL1, SHH, SLC20A1, SMPD3, SPI1, STK11, STRN, STX1A, SYK, TADA2B, TAF1, TEP1, TGFBR2, THBS2, TMEM100, TMEM144, TMTC1, TNF, TNFAIP3, TOP3A, TREM2, TRIM25, TRIM34, TSC1, TSG101, TTBK1, TTLL4, TUBA3C, TXK, UBA52, UBASH3B, UBE2N, VAPA, VPS4B, WDR11, WNT9B, ZBED1, ZBTB21, ZFP36, ZIC3, ZNF135, ZNF444, ZNF670

Column: mmc5.xlsx-h_all_v2022_1_Hs_symbols-Unnamed_980
Genes (148): ABHD6, ADAMTSL4, ADIPOQ, AFAP1L2, ALX1, ANXA8L1, ARRDC4, AURKAIP1, AURKC, B3GNT5, BAG5, BANK1, BAP1, BCL11A, C1QB, CACNA1A, CACNA1C, CACTIN, CCNG1, CCT6A, CD14, CD86, CDC6, CDK5RAP1, CER1, CHMP1A, CHMP4C, COL27A1, COX8A, CPLANE2, CROCC, CSDE1, CSRP3, CYP4F2, DDX28, DNAJC10, DOCK5, DYNLL1, FERRY3, G3BP2, G6PC3, GDF15, GPR55, GXYLT2, IER5, IL15, IL26, INPP5K, INSIG2, KIAA0319, KLF4, KNSTRN, KRI1, LILRB3, LRRC8D, LYZL6, MBD4, MCM10, METTL16, MIER2, MMGT1, MMP12, MRPL27, MRPS9, MYD88, MYO5C, NDUFC2, NLGN2, NPY1R, NR4A3, NUMBL, OPN1LW, OR14J1, OR3A1, OR6A2, P2RX4, PDE4B, PDE8A, PDK3, PEBP1, PFN1, PHF10, PIP4P2, PKD1, PKHD1, PKN1, PLA2G5, PLEKHJ1, PLG, PNRC2, PREX1, PRKCD, PRKX, PSMB11, PSMC1, PTBP2, PTPRF, RAB8B, RAD51, RANBP2, RGPD2, RHO, ROBO2, RPL5, RPS4X, SCN2A, SDCBP, SERINC1, SGCA, SH3GL2, SIRT7, SIX6, SLC20A2, SLC29A3, SLF2, SNAI1, SPINK1, SPIRE1, SRRM4, STAM, STRADB, STX1A, STXBP3, SUOX, SYT1, SYT8, TAF4, TGFA, TGFBR3, THBS3, TLR9, TMF1, TNFAIP3, TP53, TPTE2, TRIM5, TST, TUBA8, TYK2, UBA5, UCN, VGLL4, VPS35, WT1, YTHDF1, ZCCHC7, ZNF2, ZNF723

Column: mmc5.xlsx-h_all_v2022_1_Hs_symbols-Unnamed_981
Genes (153): ABITRAM, ADIPOQ, ALG2, AMOTL2, AP3B1, ARHGAP44, ASCL5, ATP5F1D, AXL, BAG3, BST1, BTG2, CACNA1B, CACNA1D, CAMK1D, CBFA2T2, CD19, CDC20, CDC26, CDC7, CDK14, CDK5RAP1, CEND1, CEP57, CHCHD2, CHMP5, CLDN25, CLEC6A, CXCL12, DBNDD2, DCP1A, DDIT4, DNAJC5, ENAH, FBN1, FBXW7, FOSL1, FTO, FYCO1, GINS2, GRK1, HACE1, HERC5, HLA-E, IL16, INTS3, IRS2, ITGB1BP1, JCAD, KCTD5, KLF4, KRTAP9-9, LACRT, LONP1, LPCAT1, MAGI2, MAGT1, MAP4K4, MAPK1, MBD2, MMP13, MRPS6, MYO1C, NDUFS1, NPY2R, NR1D1, NR1H2, NT5C1B, OR10C1, OR3A2, OTX1, OVOL3, P2RX7, PABPC3, PAK6, PARD6B, PARL, PCDHB6, PEX2, PFN2, PKD2, PKNOX1, PLAGL2, PLCG1, PLEK, PPM1A, PPP1R9B, PPP3CB, PRKAA2, PRKAR1A, PRKCE, PSMC2, PSTPIP2, PTGS1, PTPRG, PUM1, RAD52, RAP1A, RC3H2, RELA, RGS9, RMND1, RNF123, ROCK1, RPL11, RPS6, SCN2B, SEMA6A, SEPTIN4, SH3GL3, SHANK3, SHOX2, SINHCAF, SIRT6, SLC25A1, SLC8B1, SMARCAL1, SNAPC1, SPP1, STAB2, STX3, SUPT6H, SURF1, SVIL, SYT4, TAF5, TBC1D3, TBCK, TERF1, TGFB1, TH, THBS4, TM7SF3, TMEM129, TMEM38B, TNF, TNFAIP6, TNFRSF1A, TP53BP1, TRAF7, TRIM68, TUFM, TWIST1, TYROBP, UBE2L6, VAMP3, WIPI1, WNT5B, XBP1, ZC3H12A, ZMIZ1, ZNF331, ZNF711

Column: mmc5.xlsx-h_all_v2022_1_Hs_symbols-Unnamed_982
Genes (151): ABCB1, ACTN4, ACVRL1, ADAP2, ADGRB2, ALDH7A1, ATP6V1B1, AVP, AVPR1A, B4GALT6, BAG2, BBOX1, BDNF, BHLHE40, BLOC1S5, BMP2K, BMP4, BPI, BTRC, C1QC, CACNA1E, CACNA1S, CAV1, CBLN1, CD177, CD320, CD83, CDC45, CLIP1, CLSTN3, CPEB1, CPNE6, CREBZF, DHX34, EIF3CL, ELAPOR1, EVL, FASTKD3, FBXW5, GDF3, GET4, HAND2, HCN2, HDAC8, HES6, IFNA14, IFT20, IL17A, IL1R2, IL21, ING4, KDM3A, KIF15, KIRREL3, KLF5, KRTAP4-6, LARS1, LURAP1, MACROH2A2, MAPK3, MAPKAPK2, MFN2, MICAL1, MINK1, MMP14, MRPS5, MYLK2, MYOCD, MYOZ1, NAIP, NAV2, NDUFS2, NPLOC4, NPY5R, OR2A4, OR2I1, OTX2, P4HB, PAN2, PARVA, PCDHB4, PCYT1A, PDCD5, PDK4, PER1, PKNOX1, PLA2G2A, PLAA, PLAUR, PLGLB2, PML, POU3F3, PPP3CA, PPP3CC, PRDX1, PRKAR1B, PRKCD, PSMC3, PSMD13, PSRC1, PSTPIP1, PTGS2, PTN, PTPRM, RAG1, RGR, RHOBTB1, RIT2, RPS7, SCN3A, SDHAF2, SEL1L, SEMA6D, SLC10A7, SLC2A10, SLCO2A1, SMURF2, SMYD3, SNAPC3, SOCS3, SOCS6, SPSB4, STX4, SUPT6H, SURF4, SVIL, SYT5, TACC1, TBC1D3H, TERF2, TGFB2, THBS1, THY1, TNFRSF1A, TNFSF4, TOP3B, TPD52L1, TRMT61B, TULP3, TUSC3, UBXN6, UCN, ULBP2, ULK4, VAMP3, VAV1, WWOX, XDH, ZDHHC4, ZNF639, ZNF7

Column: mmc5.xlsx-h_all_v2022_1_Hs_symbols-Unnamed_983
Genes (150): ACTA2, AKAP6, ANHX, ANKIB1, ANO1, ARID4B, ARMH3, ARRDC1, ATF7IP, ATP6V0B, ATP6V1E2, ATP7A, B4GALT5, BAD, BARX2, BCAP29, C1GALT1C1L, C1R, CACNA2D1, CALR, CAMSAP3, CARMIL1, CARTPT, CAV2, CCNL1, CCR2, CD27, CDC50A, CDK5R1, CFP, DCDC2, DISP3, ENPP1, ERRFI1, EXOC4, FZD9, GCNT4, GOLPH3L, H1-10, HEMGN, HIP1R, HM13, IL18, ING3, ITSN1, JCAD, JRKL, KIF14, KL, KLF13, MACROH2A2, MAGEF1, MAGEL2, MAP7, MMP15, MRNIP, MRPL41, MS4A1, NAPRT, NCBP1, NDFIP1, NDUFS3, NEURL1, NR1H2, NR4A3, NTNG2, OGDHL, OR2A2, OSER1, OVOL1, OXT, PA2G4, PAK1, PARN, PCDHB3, PCSK1, PDXK, PHACTR2, PIK3C2A, PIK3C3, PLA2G1B, PLAC8, PLCG2, PLGLB1, PORCN, PPM1B, PPP1CC, PRKCE, PRKCH, PRKD1, PSMB10, PSMC4, PTPRO, RAB33A, RAP2A, RGS1, RPE65, RPL41, RPS27A, RTN2, RTN4, SCN4A, SEC22B, SEMA7A, SENP8, SEPTIN7, SIAH2, SLC11A2, SLC30A1, SLC38A7, SLC39A9, SLCO1A2, SLIT2, SNRPB2, SNX6, SRC, STXBP1, SUV39H1, SYAP1, SYK, TACR2, TADA2A, TAL1, TERT, TFDP1, TGFB3, THBS2, TIE1, TM9SF2, TNFRSF1B, TNN, TOP2A, TPR, TRPA1, TUT7, TWIST1, UBE2L3, UBE2L6, UBE2Q1, UBXN8, UGT2A2, ULBP1, ULK2, USP7, VAMP1, VAV2, YWHAZ, ZCCHC9, ZNF77, ZNF8

Column: mmc5.xlsx-h_all_v2022_1_Hs_symbols-Unnamed_984
Genes (149): ABCG1, ACP4, ADAM17, ADCY10, ADIPOQ, ADTRP, AQP4, ARGFX, ARHGAP44, ATP5F1B, ATP5IF1, ATP8B1, ATXN3L, B4GALT2, BATF3, BMF, BNIP2, BTC, CACNA1F, CACNB1, CAV1, CAV3, CCNE1, CD80, CDC25B, CDC34, CDK12, CHMP3, COPS2, CPTP, DHDDS, DIP2B, DLGAP5, ECSCR, ELOVL5, ENPP2, EPB41L5, FAR1, FASTKD1, FEZF2, FGFRL1, GFI1B, GNL3L, GPR68, HERPUD1, IFNA13, IL21, IMPACT, KLF4, KLK14, LIMA1, LIPG, MAPK8, MCUB, MRPL40, MST1R, MUC12, MUL1, NCEH1, NCF2, NDEL1, NDUFV1, NKD1, NKX2-1, NR1D1, NRCAM, NT5C3A, OTUB2, OVOL2, OXTR, P3H2, PAEP, PAX6, PBK, PCDHB2, PDCD1LG2, PDCD2, PDGFA, PDXP, PELI1, PIGM, PIK3C3, PIM1, PKD2L1, PLAG1, PLCL1, PLXNA4, POR, POU3F4, PPP1CA, PPP2CA, PPP3R1, PRC1, PRKAR1A, PRKCI, PTAFR, PTK2, PTPRS, QARS1, RAP2B, RBM15, RCOR3, RGS2, ROCK2, RPL23A, RPLP0, RYR1, SAT1, SCN4B, SEMA5A, SERPINF2, SH3GL1, SLA, SLC22A1, SLC38A9, SLITRK2, SRD5A1, STEAP3, STXBP3, TAF7, TAFAZZIN, TAL2, TAP1, TFDP1, THBS4, THPO, TJAP1, TNFRSF4, TNNT1, TP53, TREM2, TRIP12, TTC17, TTK, TWSG1, TYMS, UCN, VAMP3, VCP, VDR, VPS50, ZDHHC3, ZIC3, ZNF12, ZNF282, ZNF335, ZNF574, ZNF580, ZNF703

Column: mmc5.xlsx-h_all_v2022_1_Hs_symbols-Unnamed_985
Genes (152): ACOD1, ANO1, AP3B1, ARHGAP29, ARMC6, ASB16, ATP2B1, AVPR1A, BMI1, BSG, BTG2, C1QC, C1S, CALM3, CASS4, CCDC88C, CCT6A, CD276, CDC42, CELA2A, CEP97, CFI, CLOCK, CREB3L2, CRPPA, CTR9, CUL5, DBNDD1, DLL4, DMRTA2, DNAJA3, DYRK2, EED, ELL, ERMP1, FBH1, FERMT1, FGF19, FZR1, GID8, GINS2, GPRC5C, H2BC15, HSPA14, IDO1, IFT122, IL20RB, INO80B, INPP5K, ISLR2, KIF16B, KLHL14, KRTAP4-5, LIN28A, MAP3K13, MAPK8IP1, MARCHF2, MLX, MRPL38, MTNR1A, MTSS1, MYEF2, MYPN, NDUFC2, NDUFS4, NHERF1, NMT2, P2RX1, PA2G4, PAK2, PAXBP1, PCDHAC2, PDGFA, PDGFB, PDLIM4, PDPK1, PELO, PFKFB2, PGAP3, PIK3CA, PIN1, PLAGL1, PLXNB1, POMK, POU4F1, PRKAR2A, PRKCG, PRKD1, PSENEN, PSMC5, PTCH1, PTPRZ1, RAB9A, RAF1, RAP2A, RARRES2, RGS3, RNF8, RRM2B, RUBCN, RYR2, SCGB1A1, SCN5A, SERINC1, SETMAR, SH3GL2, SHTN1, SINHCAF, SLC1A1, SLC22A13, SLC22A3, SLC25A37, SLC30A2, SLC35C1, SLC47A1, SLC5A7, SLC7A5, SPAG9, SPTBN1, SRI, STX17, SYK, TAAR5, TAGLN, TAOK2, TBCA, TBX1, TCN1, TERF2IP, TFDP2, THY1, TJP1, TM6SF2, TMEM176A, TNF, TNFSF11, TOLLIP, TOP3A, TP53BP1, TRAPPC14, TRIP4, TTN, UPK1B, VDR, VEGFA, VEZF1, VPS35, WDR1, ZC3H12A, ZNF708, ZNF823, ZNFX1

Column: mmc5.xlsx-h_all_v2022_1_Hs_symbols-Unnamed_986
Genes (149): ABI3, ACP5, ADAM17, ADAM23, ADIPOQ, ARHGAP12, ARRDC1, ATM, ATP2B2, ATP5F1C, ATRAID, BAX, BCHE, BMI1, BRCA1, BST2, C14orf119, C1RL, C2, CASP2, CD36, CD81, CD86, CDC42, CEACAM1, CHMP1B, CKAP5, CLEC6A, CLPB, CREB3L1, CRTAC1, CXCL10, DAZ3, DNAJA3, DNAJC30, EZR, FUZ, G0S2, GOLGA8Q, HAPLN2, HMBOX1, HOXC4, HTN3, IL33, KLF7, L3MBTL3, LUZP1, MARCHF4, MEAK7, METTL8, MKKS, MRPL35, MRPL36, MTNR1B, MVB12A, MYOZ1, NDUFS5, NIBAN2, NLE1, NLK, NRARP, NXF3, P2RX3, PACC1, PAK3, PCDHAC1, PDCL3, PDGFB, PDGFRA, PFKL, PIGS, PIK3R2, PJA1, PKD1, PLAGL2, PLCG1, PMAIP1, POMC, POU4F1, POU4F2, PPP1R15B, PPP1R9B, PPP2R5C, PPP3R2, PRDM14, PRKAA1, PRKAR2B, PRKCA, PRKCH, PRKCQ, PRKCZ, PRKRA, PRR7, PRRT1, PTEN, PTPA, RB1, RGS4, RNF103, RNF14, RPS28, RPS6KB1, RPTOR, RSF1, RYR3, SCD5, SCN7A, SH3RF1, SLC1A2, SLC22A2, SLC23A2, SLC30A3, SLIT2, SOCS5, SOX6, SRP19, SUMO1, SYT7, TAF10, TAF7, TBC1D23, TBCC, TBP, TCAP, TCN2, TGIF1, THRB, TICRR, TIE1, TLR2, TLR9, TMBIM6, TNFSF10, TNR, TNS3, TP73, TPRX2, TPTE2, UBA52, UGCG, USP47, VAV1, VEGFA, ZC3H15, ZFR, ZFYVE9, ZMIZ1, ZNF16, ZNF804A

Column: mmc5.xlsx-h_all_v2022_1_Hs_symbols-Unnamed_987
Genes (151): ACE2, ACKR4, ACTL6B, AKAP5, ARID4B, ASXL2, BEX1, BHMT, BTK, C3, CAV1, CAV2, CBS, CCDC186, CCT6A, CD27, CD28, CD33, CD86, CFAP119, CFAP44, CHMP6, CLSTN2, CNOT8, CXCR4, DAZ2, DDR1, DISP3, DPRX, EGLN1, ELP3, ERRFI1, ETAA1, FGFBP1, FIZ1, GDF5, GOLGA8O, GPRC5B, H4C15, HDAC4, HR, IFNA17, INS, IQCB1, JAKMIP2, KIFC2, KLRC2, KMT2E, KRTAP13-1, LEO1, LHX2, LRRN1, LYAR, MCOLN3, MED12, MESP1, METTL16, MGARP, MRPL34, MUSK, MYLK3, NDFIP1, NDUFS6, NEUROD2, NEUROD4, NIBAN2, NR2C2, NTRK1, NUF2, NXF2, ORMDL1, P2RX4, PAK5, PCBP1, PCDHA13, PCID2, PDGFD, PDGFRB, PEG3, PFKM, PGAP4, PIN1, PKD2, PLA2G3, PLAA, PLCG2, PML, PNPLA8, POU4F2, PRKCI, PRR16, PTCD3, PTGDR, PTPN2, RAP1A, RBL1, RFX7, RGN, RGS7, RIC1, RNF216, RNF7, RXRA, SAA1, SAV1, SCN8A, SERPINF2, SHISA5, SIM2, SLC1A3, SLC22A15, SLC22A4, SLC30A4, SLC39A10, SNX6, SREBF1, SRP54, STC2, SVIL, TADA2A, TAPBP, TBCD, TBX2, TENT4B, TJP1, TLE1, TLR3, TLR7, TLR9, TM9SF2, TNFSF11, TP53, TSC22D4, TSPO, UBE2Q2, UCHL1, UCN, UMOD, UNC119, VAV2, VEGFC, VIM, VPS53, WLS, WNT5B, ZC3H14, ZDHHC7, ZFYVE9, ZMAT1, ZNF17, ZNF821

Column: mmc5.xlsx-h_all_v2022_1_Hs_symbols-Unnamed_988
Genes (151): ACTG1, AIM2, AK3, AP1AR, ATP1A2, ATP5IF1, ATP6V0D1, ATRX, AURKB, AVP, AVPR1B, AXL, BAD, BFSP1, CAB39, CACNA1S, CAMK4, CAPN2, CARD11, CASP3, CDC42, CHST11, CITED1, CLEC6A, COLEC12, CPNE6, DNAJB14, DPP9, DUXA, ECSIT, EIF4A3, ERRFI1, FAIM, FARP2, FBXW7, FGD6, FTO, HNF1B, IFNA4, IL20RA, INPP5D, KCNQ4, KRTAP4-1, LIPG, MAGED1, MAP2K1, MARCHF9, MCPH1, MIOS, MRPL20, MRPL32, NAPA, NCEH1, NCR1, NDUFS8, NECTIN1, NEO1, NETO1, NGRN, NSG2, NTRK2, ORMDL3, OTULINL, P2RX5, PCBP2, PCDHA12, PDGFA, PDGFRA, PFN2, PHF14, PKD1, PKHD1, PKN1, PLSCR1, PPARA, PPT2, PRKCZ, PRKD1, PRKDC, PRKRA, PSMC6, PTGDS, PTN, PXDN, QARS1, RAB20, RAP1B, RBBP8, RBL2, RELCH, RGS10, RHBDF1, RNF6, ROCK2, RPL23, RTEL1, RTN4IP1, RTN4R, RXRB, SCGB1A1, SCN9A, SDCBP, SEMA4G, SIX1, SIX4, SLA, SLC22A5, SMOC2, SPOCD1, SRF, SRP68, STC2, SYP, TAF1, TBCE, TBL1XR1, TBX5, TET1, TFDP3, TGFBRAP1, THNSL2, THOP1, TLE3, TLR3, TMBIM6, TMED3, TMEM259, TMEM63B, TNFSF12, TP63, TP73, TPCN1, TRAF3, TRAF4, TRAF6, TREM2, TRERF1, TRIM54, TTF2, TUBG1, UBASH3B, UGCG, UPK2, VCP, VIP, VIPR2, VKORC1, ZC3H12A, ZNF18, ZNF280C, ZSCAN5C

Column: mmc5.xlsx-h_all_v2022_1_Hs_symbols-Unnamed_989
Genes (151): ABCB1, ABCB11, ACTG1, ACVRL1, AIM2, AJUBA, ANO1, AOC3, ARHGAP18, ASCC1, ATG13, ATXN2, AXIN1, BCL11B, BSND, CALR, CASS4, CCDC91, CCIN, CCND1, CD101, CD36, CDH1, CEP350, CHAC1, CHD7, CHST15, CMPK1, CORO1B, CPEB4, CPVL, CTDSP1, DCSTAMP, DEFB134, DNAJA3, ELOVL7, FADS2, FAM135A, GPR173, HES6, HSP90B1, IER5, IL23A, INPPL1, ISG15, KDM3A, KDM4A, LIPG, LITAF, MAP2K2, MAP4K4, MAPK1, MBD3, MKKS, MRPL11, MSI1, MTA1, NCOA6, NDUFV2, NEUROG3, NFATC3, NGFR, NR2E1, NTRK3, OPN1MW2, P2RX7, PAX8, PC, PCDHA11, PDK2, PDPR, PER1, PIDD1, PKD2, PKN2, PLAGL1, PLEC, PLEKHA3, POU5F1, PPARD, PPP3CA, PRKACA, PRKCD, PRKCQ, PRKDC, PTAFR, PTGFR, RAD17, RAP2C, RASA1, RGS12, RHNO1, RNF123, RNF126, RNF220, ROBO1, RSF1, RXRG, SCGB3A1, SCN10A, SEMA7A, SERPINE1, SHTN1, SIRT6, SIX3, SLC15A3, SLC1A1, SLC1A4, SLC24A1, SMC6, SMN1, SOCS6, SOX17, SRCIN1, SRPK2, SSTR1, STIM2, STYK1, SYNGR3, SYT1, SYVN1, TAAR9, TAF2, TBL1X, TBX6, TEF, TF, TGFBRAP1, TLE4, TM7SF2, TMEFF1, TMEM38A, TNFSF13, TPH1, TRAF6, TREM2, TRIM34, TRIM55, TRPV4, TWIST1, UBE4A, UGDH, UPK3A, VEGFA, VIL1, VLDLR, VSIR, WARS1, ZFAND6, ZNF182, ZNF830
